Source: Rummagene, which extracts columns of genes from supplementary tables. Genes are given as human symbols even where the study used another organism, and not in the table's order.

Genes (212): ABCC4 ACTA1 ADM2 AMBN AMH APLN APOD ARG2 ARTN AVPR2 BIRC5 BMP4 BMP7 BMP8A BMP8B CACYBP CALCA CALCB CALCR CCL13 CCL20 CCL25 CCL26 CCR10 CCR3 CCR8 CD70 CGB7 CHGA CHGB CHP2 CKLF CLDN4 CMTM4 COLEC12 CRABP1 CRHR2 CRIPTO CRLF1 CRLF2 CSPG5 CST4 CTLA4 CTSE CXCL17 CXCL5 DEFB132 DKK1 DLL4 DMBT1 DUOX1 DUOX2 EDN3 EGF ESM1 FABP4 FABP5 FABP6 FABP7 FAM3B FGF12 FGF13 FGF17 FGF19 FGF22 FGF4 FIGNL2 GAL GALR2 GALR3 GAST GBP2 GCG GDF10 GDF3 GDF5 GHRHR GIP GIPR GLP1R GNRH1 GRP GUCA2A HTR3A HTR3B IKBKE IL11 IL12A IL17B IL17D IL31RA IL3RA INHA INSL6 JAG2 KCNH2 KITLG LCN1 LCN2 LCNL1 LEP LGR5 LHB LTBP2 LYZ MC1R MCHR1 MDK MIA MMP12 MMP9 MTNR1B NDP NDRG1 NFATC4 NMB NODAL NOS2 NOX4 NOX5 NPPB NR0B1 NR2E1 NR5A1 NR6A1 NRG2 NTS OBP2A OLR1 OXTR PAEP PAK3 PCSK1 PDCD1 PDGFA PDGFRB PDGFRL PDIA2 PGC PGF PI15 PI3 PIK3R2 PLXNA1 PLXNA3 PLXNB3 PLXNC1 PMCH PROK1 PSMD4 PTGFR PTH2R PTHLH QRFP R3HDML RAET1E RBP2 RBP7 REG1A REG3G RETNLB RFX5 RFXANK RLN3 ROBO1 RXRG S100A1 S100A10 S100A14 S100A2 S100A3 S100A6 S100P SCG2 SCTR SEMA3A SEMA3B SEMA3F SEMA3G SEMA4F SEMA5B SEMA6C SEMA7A SHC3 SHC4 SORT1 SPINK5 SPP1 SRC SST SSTR5 STC1 STC2 TACR1 TMSB10 TMSB15A TNFRSF18 TNFRSF19 TNFRSF25 TNFRSF4 TNFRSF9 TNFSF15 TNFSF4 TNFSF9 TPM2 TUBB3 UCN UCN2 ULBP1 ULBP2 UTS2 VGF
Column: medi-100-e25374-s002.xls-figure_1-DEGs_related_to_TIICs
Caption: Supplemental Digital Content

Genes (34): ABCC4 ADM2 APOD AVPR2 BIRC5 CCR10 CKLF CSPG5 DEFB132 FABP4 FABP6 FABP7 GHRHR HTR3B IKBKE IL3RA LTBP2 MC1R MTNR1B NOS2 NR0B1 PCSK1 PDCD1 PDGFRB PMCH PROK1 PTHLH RBP7 SPINK5 SPP1 TACR1 TNFRSF19 TNFSF4 TPM2
Column: medi-100-e25374.nxml--Genes
Caption: Tumor-infiltrating lymphocytes are an independent predictor of sentinel lymph node status and survival in cancers.[1**4**]  The DEGs with immune cell infiltration in NVIR of HCCCCR10DEFB132FABP6FABP7FABP4RBP7APODIKBKENOS2TPM2SPINK5ABCC4PDGFRBPDCD1PCSK1BIRC5TNFSF4CKLFADM2CSPG5LTBP2PMCHPROK1PTHLHSPP1AVPR2GHRHRHTR3BIL3RAMC1RMTNR1BNR0B1TACR1TNFRSF19

Paper: PMC8052083
